Paper: PMC7290046
Gene lists read by software from the paper's tables and supplementary files (Rummagene). Names were converted to human gene symbols, whatever the organism studied; row order is not kept.

Column: Table_2.XLSX-Hoja1-Unnamed_4
Caption: (P ≤ 0.001), and 135 of them mapped into annotated genes as shown in **Supplementary Table S2**  Click here for additional data file
Genes (71): SAP25, FOXP1, LIPC, PRR14, TRPM5, CDK2AP1, PRDM6, COX6A1, DHRS7, ZBTB5, ERCC3, ETS2, ARPC3, ELOVL4, DMRTA1, STAG1, ZNF362, BAIAP2L1, LTC4S, MED28, PGRMC2, ACSL1, NECAB2, TMEM94, LPCAT1, RAET1L, ZHX2, NOTCH4, EFNA5, CFAP126, MEGF11, ZNF180, ANKRD52, AP1S3, TMED10, PCBD1, PLXNC1, GMFG, CEP104, IGLON5, ADAMTS7, BAP1, DLL4, TMEM161A, CTTNBP2, ANKRD34C, TAS1R2, EIF3I, NDUFV2, CHMP4B, ZNF366, ATF6, COPS3, SYNGR3, NIPAL3, DLGAP2, GLYATL3, LSAMP, TTC33, NUCKS1, H2AC21, GRIN2B, ENOX1, RABEP2, ZNF251, IFFO2, NPAS4, COL28A1, TRIM27, RCOR2, EHMT1
